Source: Rummagene, which extracts columns of genes from supplementary tables. Genes are given as human symbols even where the study used another organism, and not in the table's order.

Genes (17): BAG3, DNAJA1, DNAJA4, DNAJB1, DNAJB4, HSP90AA1, HSP90AB1, HSPA1A, HSPA1B, HSPA1L, HSPA2, HSPA6, HSPA8, HSPD1, HSPE1, SERPINH1, ZFAND2A
Column: cells-09-01845.nxml--Symbol; cells-09-01845.nxml--Ensembl
Caption: of several genes encoding for heat-shock proteins: Hsp70, Hsp90, Hsp40 (DnaJ), and Hsp-interacting proteins (**Table 2**)  Cluster of heat-shock protein DEGs between Myr-treated and untreated CF-patients-derived monocytesENSG00000173110ENSG00000140403ENSG00000204388ENSG00000204389ENSG00000132002ENSG00000151929ENSG00000126803ENSG00000149257ENSG00000144381ENSG00000178381ENSG00000115541ENSG00000080824ENSG00000162616ENSG00000204390ENSG00000086061ENSG00000096384ENSG00000109971

Paper: PMC7463682
